Paper: PMC12009793
Source: Rummagene, which extracts columns of genes from supplementary tables. Genes are given as human symbols even where the study used another organism, and not in the table's order.

Column: 12672_2025_2266_MOESM5_ESM.xlsx-Sheet1-Gene
Genes (11): SATB1 ARHGAP29 PSAP CLEC2B SEZ6L2 IL32 UCP2 EVL ITGA6 EFNB2 TSPAN8
